Paper: PMC9674474
Gene lists read by software from the paper's tables and supplementary files (Rummagene). Names were converted to human gene symbols, whatever the organism studied; row order is not kept.

Column: ECE3-12-e9484.nxml--Continuous_mandibular_character_C
Caption: 17 functionally applicable anatomical characteristics of the dentition (Table 1) scored for 38 (approximately **2**)  List of continuous mandibular measurementsC1C2C3C4C5C6C7C8C9C10C11C12C13C14C15C16
Genes (10): C12orf57, C2, C3, C4A, C5, C6, C7, C9, PLAC8, SUPT20H
